Paper: PMC3646240
Gene lists read by software from the paper's tables and supplementary files (Rummagene). Names were converted to human gene symbols, whatever the organism studied; row order is not kept.

Column: fgene-04-00076.nxml--Gene
Caption: Table **1**  Ion channels involved in main neuropsychiatric disordersCACNA1CCACNG2,4,5CACNA2D4SCN1ASCN2ASCN3AKCN1AKCNQ3KCNH2KCNJ3KCNJ10KCNJ8/KCNJ11KCNN3KCNMA1KCNK9
Genes (12): KCNJ10, KCNK9, SCN1A, CACNA2D4, KCNMA1, KCNN3, KCNJ3, KCNQ3, CACNA1C, KCNH2, SCN2A, SCN3A

Column: fgene-04-00076.nxml--Gene_protein
Caption: Table **1**  Ion channels involved in main neuropsychiatric disordersCACNA1CCACNG2,4,5CACNA2D4SCN1ASCN2ASCN3AKCN1AKCNQ3KCNH2KCNJ3KCNJ10KCNJ8/KCNJ11KCNN3KCNMA1KCNK9
Genes (6): KCNK9, SCN8A, SCN2A, SCN1A, KCNQ2, KCNJ10
